Paper: PMC5282828
Gene lists read by software from the paper's tables and supplementary files (Rummagene). Names were converted to human gene symbols, whatever the organism studied; row order is not kept.

Column: 13059_2017_1147_MOESM1_ESM.xlsx-Add_Table2-Unnamed_1
Genes (16): COL6A5 CD36 PTCHD3 GPATCH2L GARIN4 TMEM134 CAPS2 KCNK16 OR7G3 PZP ZNF543 GH2 SACK1A C11orf21 PTPRH ANKRD30A

Column: 13059_2017_1147_MOESM1_ESM.xlsx-Add_Table3-Additional_Table_3_C_elegans_basal_phenotype_assays
Genes (10): VPS13C PTCHD3 KALRN BLTP3B PTPRH CD36 CALML4 DIS3 TMEM134 ARSB

Column: 13059_2017_1147_MOESM1_ESM.xlsx-Add_Table5-Additional_Table_5_Overview_of_the_cellular_screens_for_15_hits
Genes (15): GARIN4 BLTP3B SVOPL KALRN ZNF543 PCDHA9 PTPRH KCNK16 DIS3 GPATCH2L PTCHD3 VPS13C TCHHL1 MNS1 OR7G3

Column: 13059_2017_1147_MOESM1_ESM.xlsx-Add_Table6-Unnamed_1
Genes (26): GPATCH2L CD36 COL6A5 BLTP3B CAPS2 KALRN VPS13C OR7G3 PZP TMEM134 CALML4 SACK1A C11orf21 GARIN4 SVOPL ANKRD30A PCDHA9 ARSB DIS3 PTCHD3 ZNF543 MNS1 KCNK16 TCHHL1 PTPRH GH2

Column: 13059_2017_1147_MOESM1_ESM.xlsx-Add_Table7-Additional_Table_7_Conserved_Drosophila_homologs_for_candidate_genes; 13059_2017_1147_MOESM1_ESM.xlsx-Add_Table8-Unnamed_1
Genes (12): PTCHD3 CAPS2 BLTP3B VPS13C CALML4 KALRN DIS3 TMEM134 ARSB CD36 MNS1 PTPRH

Column: 13059_2017_1147_MOESM1_ESM.xlsx-Add_Table11-Additional_Table_11_Gene_co-expression_analysis_of_candidate_and_established_PD_genes
Genes (33): PARK7 PZP GBA1 DIS3 BLTP3B ZNF543 SNCA OR7G3 TCHHL1 FBXO7 PINK1 GARIN4 CALML4 ARSB MNS1 COL6A5 SACK1A GPATCH2L PTPRH PRKN ANKRD30A PCDHA9 LRRK2 GH2 TMEM134 SVOPL KCNK16 VPS13C CAPS2 PTCHD3 KALRN CD36 ATP13A2
